Source: Rummagene, which extracts columns of genes from supplementary tables. Genes are given as human symbols even where the study used another organism, and not in the table's order.

Genes (21): C1S CD226 COL22A1 CYP19A1 ENPP2 FAM20A FCGR1A FPR2 GAS6 IL2RA JAK3 KREMEN1 MMP7 NKG7 PDPN SECTM1 SIGLEC10 SLAMF1 SOCS3 ST6GAL1 TMEM74B
Column: v1.xml-Table_1-Gene_ID

Paper: PMC5719494
